Paper: PMC12109300
Gene lists read by software from the paper's tables and supplementary files (Rummagene). Names were converted to human gene symbols, whatever the organism studied; row order is not kept.

Column: biology-14-00486.nxml-Table_1-Marker_Genes
Genes (5): ACKR1 CA4 FBLN5 PGF PROX1

Column: biology-14-00486.nxml-Table_1-Unnamed_2
Genes (5): CCL21 CD36 GJA5 PXDN SELP
